Paper: PMC8709492
Gene lists read by software from the paper's tables and supplementary files (Rummagene). Names were converted to human gene symbols, whatever the organism studied; row order is not kept.

Column: pathogens-10-01634.nxml--Function
Caption: COVID Gene List (**Table 1**)  Set of genes implicated in COVID-19 gathered from literature searchesExtracellularACE2CRPDPP4F3SERPINE1PKP2ImmuneIL6IFNGCD4Nuclear transportNXF1NXT1TPRXPO1RANBP1RANBP2NuclearPRIM1PRIM2DDX39BSARS1ApolipoproteinAPOL1MetabolismG6PDCOLGALT1LGALS3SLC17A5MBAQP4
Genes (26): ACE2, APOL1, AQP4, CD4, COLGALT1, CRP, DDX39B, DPP4, F3, G6PD, IFNG, IL6, LGALS3, MB, NXF1, NXT1, PKP2, PRIM1, PRIM2, RANBP1, RANBP2, SARS1, SERPINE1, SLC17A5, TPR, XPO1
